Paper: PMC5983350
Gene lists read by software from the paper's tables and supplementary files (Rummagene). Names were converted to human gene symbols, whatever the organism studied; row order is not kept.

Column: v1.xml-Table_2-HUGO_gene_symbol
Genes (32): C6, CLU, CRP, APP, C8A, MASP1, C4BPB, C4BPA, C1QTNF1, RFX5, CD59, ELN, C1QTNF5, PSEN1, C9, SERPINA3, VTN, CR2, CR1, C7, ITGB2, MASP2, FGB, SERPING1, FGG, C8B, FGA, PSEN2, CYP46A1, CD55, ITGAM, CD46
